Paper: PMC9157256
Source: Rummagene, which extracts columns of genes from supplementary tables. Genes are given as human symbols even where the study used another organism, and not in the table's order.

Column: mmc1.doc-0-Gene_Symbol
Genes (12): BIRC3, CASP1, CYBB, IFNA1, IFNGR1, JAK3, PLA2G4A, PLA2G4C, PYGB, TLR4, TNFAIP3, TNFSF10

Column: mmc1.doc-1-Gene
Genes (6): CAMK2B, CHMP4C, GAPDH, PLA2G4C, STAT4, TNFSF10

Column: mmc1.doc-2-Gene_Symbol
Genes (67): ALOX15, BCL2, BIRC3, CAMK2A, CAMK2B, CAMK2D, CAMK2G, CAPN2, CASP1, CHMP1A, CHMP2B, CHMP4C, CHMP5, CHMP7, CYBB, CYLD, DNM1L, EIF2AK2, FADD, FASLG, FTH1, FTL, GLUD2, HSP90AA1, HSP90AB1, IFNA1, IFNA14, IFNA17, IFNA4, IFNA7, IFNA8, IFNGR1, IL1B, JAK1, JAK3, JMJD7-PLA2G4B, MAPK10, NLRP3, PARP1, PGAM5, PLA2G4A, PLA2G4B, PLA2G4D, PLA2G4E, PLA2G4F, PPID, PYGB, PYGM, RNF103-CHMP3, SHARPIN, SPATA2, STAT1, STAT2, STAT4, STAT5A, STAT5B, TICAM1, TICAM2, TLR3, TLR4, TNF, TNFAIP3, TNFRSF10A, TNFSF10, TRADD, TRAF5, XIAP

Column: mmc1.doc-2-Gene_Symbol_1
Genes (66): AIFM1, BAX, BID, BIRC2, CAPN1, CASP8, CFLAR, CHMP1B, CHMP2A, CHMP3, CHMP4A, CHMP4B, CHMP6, FAF1, FAS, GLUD1, GLUL, HMGB1, IFNA10, IFNA13, IFNA16, IFNA2, IFNA21, IFNA5, IFNA6, IFNAR1, IFNAR2, IFNB1, IFNG, IFNGR2, IL1A, IL33, IRF9, JAK2, MAPK8, MAPK9, MLKL, PLA2G4C, PPIA, PYCARD, PYGL, RBCK1, RIPK1, RIPK3, RNF31, SLC25A31, SLC25A4, SLC25A5, SLC25A6, SMPD1, SPATA2L, SQSTM1, STAT3, STAT6, TNFRSF10B, TNFRSF1A, TRAF2, TRPM7, TYK2, USP21, VDAC1, VDAC2, VDAC3, VPS4A, VPS4B, ZBP1
